Source: Rummagene, which extracts columns of genes from supplementary tables. Genes are given as human symbols even where the study used another organism, and not in the table's order.

Genes (54): ALK, SMARCB1, NOTCH1, JAK3, TSHR, CYLD, B2M, BRAF, CBL, EP300, RNF43, CTNNB1, SETD2, NF1, SOX9, U2AF1, TP53, CREBBP, FOXL2, ARID1B, CDKN2A, PTCH1, KIT, ATRX, FLT3, MLH1, SETBP1, PIK3CA, AXIN1, MAP3K1, IDH2, PBRM1, ARID1A, ATM, AMER1, GNAS, ARID2, MSH6, SMOX, FBXW7, SMARCA4, NOTCH2, FGFR2, SMAD4, CARD11, GATA2, TET2, CIC, APC, ASXL1, STK11, DAXX, KLF4, BRCA2
Column: 41597_2019_Article_131.nxml--Exonic_function
Caption: data have been deposited in the European Genome-phenome Archive database under study accession id EGAS0000100**2**  Selected cancer-associated somatic mutations detected in CRC tumoursmissense_SNVRNF43SMAD4SMARCA4GNASAPCSMARCB1stopgainSOX9CTNNB1SETD2GATA2FOXL2PIK3CAKLF4ATMARID2TSHRAXIN1CREBBPTP53SETBP1JAK3ARID1AMSH6KITTET2MAP3K1CARD11BRAFPTCH1CYLDNF1CICSMOXU2AF1frameshift_deletionNOTCH2MLH1FBXW7DAXXARID1BCDKN2ABRCA2STK11ASXL1ATRXALKPBRM1NOTCH1FGFR2CBLFLT3B2MIDH2EP300AMER1

Paper: PMC6656756
